Paper: PMC12835595 (part 5 of 5)
Gene lists read by software from the paper's tables and supplementary files (Rummagene). Names were converted to human gene symbols, whatever the organism studied; row order is not kept.

Column: BNEO_NEO-2025-000734-mmc7.xlsx-ST6a_DMG_removed_GroupA_genes-Supplementary_Table_6_BART_results
Genes (1528): ACKR3, PPBP, RGS1, DDX60L, TMEM175, CD3E, RCAN1, PPP1R27, DIPK2A, RILP, TNFRSF10C, GNG11, DEDD2, PYCARD, DAPP1, PITPNC1, IL16, IFITM2, SH2D3A, SIPA1L2, LFNG, PROS1, GPER1, RNF122, SLC16A3, RAB11FIP4, LRRC32, RAB21, DOCK10, PTPRM, ITGB7, BSG, IGFLR1, UQCR11, PLCL2, KBTBD11, CYP4F22, CD86, CD274, CR1, DAZAP2, HTR7, RGS2, PAPSS2, STOM, PRKCE, SGMS1, ANG, ASPHD2, ATG2A, THEMIS2, SCPEP1, AMFR, ADTRP, CNN2, LSP1, CCDC71L, ELOF1, CMTM5, NLGN2, ZNF746, DUSP16, CPM, MPIG6B, TSHZ3, EHBP1L1, DNAJC5, HCK, CDC34, SNTB2, ABLIM1, CTLA4, ITGB1, PTX3, JAK2, GYG1, LDLRAD4, SRA1, CMTM6, FCRL6, GSR, AGFG1, SYT2, UBL3, RAB29, ARL8A, ITGA7, G0S2, ARF1, RBX1, CREBL2, SLC25A53, SELPLG, PTPRO, PRKCB, ATP6V0E2, CORO1C, PIP4K2A, PLAGL2, SELL, RTL5, NIBAN2, B2M, ABAT, MYO5A, TLR2, SLC7A8, SPATC1, MTSS1, NOL3, CD226, RAPGEF1, KRT23, RNASEK, ADD3, FCRLA, NSG1, DUSP1, APOBEC3A, HMCN1, GAA, GBP2, MMP24, PAWR, DAG1, IL5RA, CD300E, SCML1, LGALS3, ZFYVE9, ITK, PIK3AP1, IER3, RGS18, RELB, MSRB1, UNC119, GCH1, MVP, FCGRT, IL12RB1, GLIS3, S100A9, SLC31A1, C5AR1, TCP11L2, FGD2, GBP1, SLC12A9, APOL3, RCAN3, GPRIN3, EGR3, MAP2K1, MAP2K6, DPYSL2, RHOG, TTYH2, VSIG2, ATP6V1D, RIOK3, FLT4, LILRA4, ZNF595, AQP10, TRERF1, SERPINB9, RAB30, AKT3, LARGE1, IFI27L2, MARCO, ERP29, BMERB1, LILRA5, CLEC2B, SMAGP, SULF2, MAP3K9, OSR2, TSPAN14, IL31RA, PARP9, NELL2, SLC27A3, IFNGR2, AKAP13, GRINA, ATF5, TMEM71, PLBD2, PLAAT3, FYN, SYN1, CD63, NAGK, IQGAP1, UNC93B1, PRXL2A, UBE2D1, UBXN11, H3C10, EXT1, ZCCHC24, GPR153, HLA-DRA, MICAL2, CCR4, TIMP1, IFITM3, UBA52, TNFRSF13C, JMY, VPS9D1, PACSIN1, BCL6, CDC42, RNF135, PSMD9, SLC38A12, CD247, BST2, ADCY9, HLA-F, GAS7, RPH3A, WNK1, CKAP4, CCRL2, CYTIP, FKBP14, PGAM4, FLT3LG, DACH1, SCIMP, TBXAS1, GP9, HPSE, PICALM, CCR2, CCR6, ENTPD1, GARRE1, GNB2, ITPR3, MMP17, WSB2, ATP6V0B, NLRP12, TBC1D4, OCEL1, CD2, MYLIP, CAPZA1, SNX21, FTH1, PFKFB4, NT5E, RIPOR2, HEBP2, EVI2A, FKBP8, PI4K2A, GUCY2C, HDAC4, MECOM, TCAF2, GALC, LIMD2, GP6, CMTM4, CSK, EHD1, DMXL2, PPM1M, STK17A, LPCAT1, NR1H2, RAB31, ARHGAP5, PLEKHG3, INHBA, RAB5C, SIRPB2, HIF1A, PPM1A, ARAP1, QPCT, EGR2, FYB1, KCNE1, AKNA, IRAK2, SYT4, GZMH, IL10, UBE2H, GGT7, FAM50B, KIF21B, MAP4K4, CAV1, PXN, LDHD, PILRA, COL19A1, LGALS2, VAMP2, DDIT4, RGS19, IFI44L, MARCHF2, ST3GAL6, CIMAP1B, ALOX5AP, EPX, ADORA2A, CD40LG, PTMS, TIGAR, CORO2A, PBX4, TP53I11, GPR15, PPP1R2, GPR65, BRI3, CEP85L, AXIN2, NACC2, ROBO1, MCUB, PCBP1, PEDS1, PFN2, ACOX2, AGTPBP1, IFNG, LOXHD1, LRRC8C, ST8SIA4, BMF, ARHGAP42, MRAS, AP2A1, NLRP6, GCHFR, TRADD, P2RX7, NUDT16, FSD1, SEPTIN9, SLC66A3, SPRED1, ICOS, ARHGAP26, H1-2, BEST1, EXPH5, ATOSB, PLAAT4, RASSF2, ACP5, MAP1LC3B2, TMEM158, HLX, TPD52, MEOX1, HLA-DPB1, FCRL5, CD3D, MAP2K3, MINK1, CD58, KLF3, PPT1, NMRK1, BAG1, ERN1, IRAK3, IL12RB2, PTP4A2, ZNF524, GPR84, FAM107B, EBF1, TRAT1, IL7R, SUN2, PFDN5, SCML4, TMEM91, HLA-DMB, ADIPOR1, SEZ6L, MOB3A, TNFRSF1B, DCANP1, TGFA, ADAM19, GJA1, SPATA31G1, AGPAT3, SIAE, HBEGF, DAPK2, GABARAPL2, CDC42EP4, ABI3, NTNG2, NDN, IRF7, RHOC, RAB9A, FOS, APOL6, KLHL2, CD40, PF4, BACH1, MXI1, IFI30, HLA-DOA, MLF1, SYTL2, B4GALT1, HPCAL4, SDC2, FHIP1A, NDUFAF3, HLA-C, RHOQ, FLOT1, TRIP6, COX4I1, OSM, FAM171A1, DLG3, SHTN1, CX3CR1, BMAL1, SLC2A3, CD5, GUK1, FCGR2A, PSTPIP1, MS4A14, UQCRFS1, LTA4H, MS4A2, VASH1, DUSP2, TNFRSF17, FURIN, GABARAP, DTX2, FPR1, CAMK4, TLNRD1, TCF7L2, ZNF853, MC1R, AOAH, EPSTI1, OTUD1, TMEM121, PSMF1, IL6ST, TGFBI, DHRS9, UCP2, ADA2, CAPNS1, CLEC4D, CD101, PRXL2C, HCST, RASSF3, ZNF697, IKZF2, ARAP2, SAMD8, BASP1, PSMB9, JAK1, KLF2, NCKAP1, FAR1, NCR1, GLIPR1, SNTB1, BICDL1, TULP4, GALNS, CCDC69, SHISA4, U2AF1L4, FZD2, NTAN1, AK5, CCDC9, SORT1, GNAO1, SPRY1, YBX3, RETREG1, SIRPD, COX6B1, CDKN2D, RENBP, SLC61A1, RXRA, SOWAHD, SETD7, ZNF703, TJP2, GCNT4, CCL23, SCO2, NFAM1, TRIM7, MAPKAPK2, CPPED1, OGFR, NMT2, STK40, PRCP, CD6, VPS37C, ADGRA2, GABBR1, PLEC, KIAA0930, TCN2, GPR162, EEIG1, SERPINI1, RNF139, STARD10, ERO1A, MAPRE3, SIRPA, SYAP1, FXYD7, WWC2, IKZF3, PCSK5, RAB3D, SPATA6, SLCO5A1, NUAK2, STX1A, EMC3, PTPRK, MYO1E, TUBA4A, PLEKHF2, PLXDC2, LPAR6, DIPK1A, FMNL1, LY86, FBXO30, LIPN, KLF7, TMEM8B, CREM, DRC2, NAIP, SOCS3, MCEMP1, OAS2, DTX4, RAP2A, WARS1, TREX1, TES, CYBB, BLOC1S3, GAREM2, COTL1, PPP1R16B, C1orf54, PSMB6, LILRA3, LILRB3, ATXN1, FST, CPVL, DSC1, RNF144B, TRIM8, FKBP1B, COXFA4L3, SH3BGRL3, SIDT1, SDC4, OAS1, CARD16, METRNL, WDR26, CBX6, CNIH4, DPEP2, ANKRD22, RAD23A, CD1D, CSRNP1, TAGAP, TIFAB, PDXK, PEA15, IFIT5, SVBP, SEMA4A, UBTD1, ITGAM, SPAG16, LIMK1, SLC49A3, HK1, TMEM170B, SOAT1, EPHB1, RNASE2, FPR2, EMILIN2, LY96, RPP25, PEX39, MTMR6, ARHGEF11, TBL1X, PTPN6, TLR8, CYRIA, MPEG1, NATD1, USP3, LYPD2, ST7, FBLN2, FMNL2, CAMTA2, EVI5, PIP4K2C, F3, SNX10, NME8, RAB11FIP5, SPG21, SLPI, LRP10, RAP2B, SIRPG, ERMN, ERP27, BATF, ALDH3A2, SESN3, TRAF1, PLAC8, GMFG, POU2F2, LAG3, ALDOC, OAZ2, SMAP2, ACVR1B, KCNE5, SLC15A3, GBP5, IL33R, SLC11A1, RNASE6, CLEC12A, PIK3IP1, ARSA, ITGAL, SIAH2, MGAM, WLS, NDRG1, PLS3, FGL2, GPBAR1, DDX60, FCER2, HLA-B, CRISPLD2, RNF157, S100A10, WAS, HIPK2, TNIK, SLC35F6, HCAR3, PLCG1, S100A8, CXCL2, TLDC2, CAPZA2, PTPN13, ATP5F1E, ST8SIA1, SIK1, RAB27A, TOX2, KIAA0232, PDE4B, POLE4, SH2D1B, SRSF8, TNFAIP8, LTB4R, ARHGAP31, ATP6V0D1, MAPK7, GALM, NOTCH4, EFR3A, PSMB10, CAPN3, MAP3K3, CD300LB, OSTM1, RPGRIP1, CCPG1, ABHD5, LRRK2, TENT4B, ZNF385A, IGFBP7, RASA3, TIMP2, FXYD5, CCR5, AK4, MCOLN2, HSPA6, PCNX2, ALOX5, SH2D2A, ATP6V1B2, SH3BP5, CYB5R4, IL21R, MKRN1, HFM1, FZD3, PPM1L, CLEC12B, AIF1, ENKUR, BLOC1S2, LDLRAD3, BORCS8, CEP126, FGD4, GCA, QNG1, PYROXD1, MTX3, PLEKHA8, SLC25A4, NSMF, ZNFX1, ZNF229, PELI3, CDA, CCNDBP1, SAR1A, S100A4, PLEK, PFKFB2, RTL8A, TNF, LILRB2, UBB, CYTH1, IMPDH1, SQSTM1, CD53, ST6GALNAC3, CSGALNACT2, TPD52L2, ARHGEF1, LILRA2, GSTO1, LY9, NEURL1, NCF2, GPX1, TMEM167B, IL1RN, TSPAN18, LCP1, LITAF, SLC31A2, GRN, GLTP, KBTBD12, MYCL, CD52, PTAFR, RAB3A, EML4, GALNT3, FCRL3, ETS1, SLC71A2, CRTC3, PTGER4, CLEC5A, DPYD, SERF2, STAT1, CD83, STX2, TNFSF13B, PATJ, FMN1, SH3GLB2, PRKCA, RAB32, FAM81A, SAMD3, SLC49A4, GCLC, TRIB2, ABCA7, SARAF, SH3BGRL2, CLEC17A, ASGR1, SNN, CACNA1I, ARHGAP21, RTL8B, RIPK2, NCF1, TMEM120A, NR1D2, LYZ, MGAT4A, GPSM3, SPOCK2, ZDHHC19, MARCKS, PEAK3, RNF10, GLRX, FBP1, TBC1D9, EVI2B, USB1, F13A1, SCRN1, PTPRC, GPR171, SSH2, SLC4A3, CLEC7A, NAMPT, TREML1, IL18R1, SLAIN1, TRIM26, H2BC9, NUDT4, PCYT1B, MAP3K7CL, ARRB2, PADI2, SEMA3C, PDLIM5, SRGAP2, STK32C, CD200R1, CDH23, NRGN, IFNLR1, TNFSF13, TNIP2, SPATS2L, PRRG4, SEC14L1, UGCG, UBE2B, KCNJ2, PAPLN, TLR7, ACSL1, ATP6V0E1, DYNLT1, LEF1, DMWD, PLAG1, TRIM62, CTRL, EGLN1, GRPEL1, PON2, GATA3, PPP1R2B, CLEC10A, GP5, CDYL2, PCGF5, CHI3L2, LAMP3, SMIM14, MGAT1, SAMD4A, C12orf75, IPCEF1, RAB8B, CPEB4, FKBP15, CSF1R, ABTB1, NR4A2, PLSCR1, NLRC4, CELSR2, OSTF1, FZD1, GPR155, ST6GAL1, PIK3R5, IL10RB, OAZ1, C8orf76, APOBR, FBXL5, NPL, NKG7, TMEM154, GPR183, CYP27A1, TTYH3, LHFPL6, COL8A2, ADORA2B, SELENOT, FCHO2, SOD2, VASP, CPQ, RNASE3, GATM, XAF1, PRKG2, PLPP7, TOM1, SERPINB8, TCIRG1, MMD, TRABD2A, ARPC5, RNASE4, PCK2, LMTK3, ATP1B3, NR4A1, NCOA4, COLGALT2, CHST15, ASAH1, S100A11, MICAL1, TMEM160, PLEKHG1, CD1E, KIF26B, RTN1, TC2N, EXTL3, GEM, ALDH2, HK3, PTGS2, ZDHHC18, PLPPR2, LIPA, LST1, KCNE3, STK4, NAPA, WDR17, CXCR5, TMT1B, TMEM9B, CHMP4B, EIF5A2, GIMAP1, LILRB1, GM2A, IFI6, MET, PLD2, SETBP1, NOTCH2, GJB2, WNT5B, DCBLD2, CYTH4, SRD5A1, EMP3, THEMIS, SPINT1, SLC2A6, ATP6V1F, TBC1D2, CCDC88C, TPK1, SBK1, NPC2, MAN1A1, SLC1A3, CLIP4, SLC36A1, PLEKHA1, RASAL1, HCCS, ARHGEF10L, NPTXR, BMPR2, SLC22A15, P2RY13, TADA2B, ACVR2A, RGS10, CEMIP2, TNFSF10, SYNE1, CTSS, H2AJ, SLC67A1, RTL8C, SLC9A9, RHOU, EZR, VWA5A, BTG2, LYN, SERPINF1, FNIP2, CLEC1B, LY6G6F, SASH3, PI3, ARHGDIA, SDCBP, ID3, AIFM3, PELI1, LMTK2, RGL4, ASAP1, TSPAN16, TGFBR3, ISCA1, IGSF6, TCF7, DENND1C, FOXO1, AHNAK, GNAI2, HDC, HELZ2, MX2, IL17RA, DOCK9, PLEKHO1, FTL, PSENEN, CLMN, ABTB3, IFI44, SERINC1, NDST3, LIPE, KCNMB1, ASNS, MYO1D, RASGRP1, IL6, IGF1R, ZNF467, KDM7A, MS4A7, FBXO32, SKAP1, PLEKHO2, KIFC2, KLHDC8B, LAMTOR4, FAM131B, RALB, ABCD2, LPIN2, LSM10, IFIT2, CD3G, HLA-A, BACH2, PRF1, CCDC159, SNX18, MRPL14, CDC25B, KLRG1, NOP10, FMNL3, ZFP36L1, CEACAM3, PDE2A, ZBTB18, RASSF5, HR, HCLS1, MOSPD3, FRAT2, NICOL1, VMP1, ENPP3, GNG2, GZMA, SGPP1, KCTD15, ATG9A, PTPRJ, NINJ1, MYBPC3, APBA1, SIGLEC5, SLC2A9, HAPLN3, CD74, SPSB1, MCTP1, PLXNC1, B3GALT4, YPEL2, FBN2, CABP4, C9orf72, NFE2L3, NMUR1, NOD2, GASK1B, EHD4, TPP1, UBAP1, JAML, CBR1, MAML2, FGFBP2, GNLY, HS3ST3B1, HCAR2, TPST1, C1orf162, GPR132, MYO1F, BST1, RXFP2, SIGLEC9, RNF19B, CPNE5, ARHGAP30, IFITM10, SIGLEC10, CLEC4E, BLOC1S1, THBS4, CLEC4A, DLGAP3, CRIP3, CSTA, SLC6A6, SIMC1, AFDN, BCL11B, CASP1, TRPM4, MS4A4A, DUSP5, PHLDB2, KLRF1, CEBPD, CXCL10, LACTB, REEP5, ZNF831, MID2, PELI2, APLP2, MYD88, WIPI1, SERPINB2, PRR16, ZFAND6, CXCL8, REEP3, MYL6, NADK, FBXL8, NR2F1, NINJ2, LILRA6, OSBPL1A, ARF6, MTMR11, FCER1G, LMO4, SMCO4, TNFAIP2, STMP1, SPI1, RUBCNL, TBX21, HLA-DMA, FAM174C, ZYX, LRRC25, ADGRE1, VOPP1, APCDD1, MAN1C1, DHX58, SMARCD3, LAMC1, SMPD1, ATP5MJ, OLIG1, CD27, CXCL16, HDHD5, RNF213, PPP2R2B, GZMK, ELOB, KIAA1671, CD14, ARSG, TNFRSF13B, CALHM6, TGFBR2, LPXN, GPR137B, PLCXD2, UBE2E2, MTLN, ASCC2, STIM2, PREX1, PI16, RHBDD2, MAP1LC3B, INPP4A, PCBP4, PTPN18, APBB1, MKNK2, CAV2, CDK5R1, IFI35, ELOVL3, GCNT2, IFIH1, TLN1, SAMD12, CCR7, SQOR, C11orf24, PECAM1, KCNK6, SAR1B, ISG20, SPIN3, PRNP, FCER1A, TICAM1, FBXO25, METTL9, CTTNBP2NL, NRBP2, FCN1, ITGAX, MEFV, ISCU, MNDA, NFKBIZ, SPPL2A, DBP, CAST, IL32, RAC1, C10orf105, ABCB1, KCTD17, CD48, TMCC3, PAK1, POLD4, TRPS1, MDFIC, RAB24, PTPRB, CDC42EP2, AGO2, CDC14B, ZFYVE28, C1orf21, GNS, HID1, TPST2, TMSB10, HECA, NAAA, RNF187, OAS3, JAK3, ADAM9, RNF7, GLMP, LAT, EVA1C, EIF2AK1, TREM1, RNF217, JOSD2, KIAA0513, PDE5A, ARAP3, SYTL3, ISG15, PINK1, SNPH, VCAN, UBE2D3, GPR141, TLE3, MARCHF9, IFITM1, NIPAL4, PRKACA, GPCPD1, CD8A, VWDE, SERPINE2, FBLN7, TMSB4X, SLC43A2, ITM2B, MILR1, CADM4, CHPT1, MITF, PSTPIP2, CDC42EP3, HNRNPLL, PDP1, C5AR2, RNF14, CD276, EEIG2, SYDE2, PPARD, FIS1, MS4A6A, ANXA5, KLHDC7B, YOD1, ATG7, LPAR2, R3HDM4, LOXL3, HTATIP2, IL2RB, PSMB3, APBA2, VNN2, CNTNAP3, BLVRA, DNAJB2, CTSA, SIGLEC16, SMAD3, HOMER2, PAXX, ATP10A, RCBTB2, HAL, CPED1, PTGER2, DPP4, C9orf78, GMIP, AQP9, SERINC2, TNFRSF14, TMEM167A, MTMR3, SIPA1L1, NAALADL1, ADGRE3, KLF12, MAST3, CYP1B1, SNX27, RMDN2, PIK3CG, CHD7, HERPUD1, PALLD, LRFN3, RASSF4, GPC1, BEND4, LY6E, OTULINL, PGBD3, MYCT1, PSAP, H3-3B, TAP1, RBM47, HAVCR2, CXCR4, LAPTM5, PTPRE, TNFRSF8, CD300LF, TREM2, PNPLA1, HLA-E, COQ10B, LRP6, TK2, HEG1, GPR27, PLCL1, ACRBP, SNX33, FLNB, AP1S2, IRF9, FAM89B, TBC1D8, GRAP2, STX3, TBC1D12, TGFB1, KLHL25, HOMER3, TM6SF1, IGF2R, HDGFL3, RRAS, SRGAP1, TARM1, RNF130, H1-10, SLC8A1, WBP1L, SRGN, TFE3, PPM1N, GIMAP8, ITPRIP, SLAMF1, CAPZB, P2RY10, BCL10, TLE2, GRK3, OGFRL1, IL15, SGTB, ANKRD13D, PECR, ADGRG6, FBLN5, KCNA6, BCAR3, MTARC1, RNF149, DSEL, LCK, MAPK13, UBXN6, CD93, LDLRAP1, INPP5K, LGALSL, ELAPOR1, NRARP, VDR, CD44, EPHA4, JPT1, FCAR, SPATA13, GNA13, MEGF9, ANKRD44, KCTD12, PGM5, ITGB3, C19orf38, CHN2, STS, PTGIR, FKBP1A, AKIRIN2, SIRPB1, PARP12, CCDC88B, CD300A, HPCAL1, TMEM127, SPIB, SNX30, OGG1, IL23A

Column: BNEO_NEO-2025-000734-mmc7.xlsx-ST6b_DMG_removed_GroupB_genes-ZWINT
Genes (575): DLGAP5, DHRS13, ARHGAP42, CCNA2, MELK, MFAP3L, RNF150, GNAZ, GYPB, PMP22, A4GALT, PLSCR4, LRRC75A, ALAS2, PLS1, MINPP1, PRKAR2B, APOBEC3B, BUB1, AKAP19, NCAPG, STXBP1, RCL1, MARCHF8, BIRC5, SNCA, ASPM, MYT1, UROD, LGALS12, PPOX, CLIC2, BCL2L15, THEM5, AHSP, GATA1, GCLM, DCN, SYTL4, UBE2T, GINS2, HMGB2, JAZF1, CCND1, SOX6, GGTA1, FCGR3B, WDHD1, SELENBP1, ATP1B2, APOC1, FBXO7, NEGR1, BRIP1, ATP7A, PRR5, TAL1, SEMA3F, PTPRF, CDC45, DEPDC1, RPA3, SKA1, TLE1, RMND5B, NMNAT3, SLC2A1, IFIT1B, FHL2, NEK2, CHST2, POLQ, MAD2L1, RAD51AP1, CKS1B, NFIA, HJURP, TLCD4, SLC2A10, TGM2, RHAG, ACHE, OTUD7B, TANGO2, SLC22A23, LANCL3, OTOA, ASF1B, PIF1, TSPO2, PIR, HAUS8, CTNNAL1, NCAPH, S100A16, TMEM63B, TOP1, CDK1, TK1, CLTCL1, CKAP2L, KIF21A, CARHSP1, TNFRSF19, OASL, SLC40A1, AIRIM, HMBS, ABCG2, APBB2, PTK2, CAPN5, DIAPH3, SGO1, TTPAL, C1orf198, CEACAM6, FZD4, RPS6KL1, RBPMS2, DEFA4, RRM1, MAMLD1, BCAM, TCN1, FBXO9, SLC2A14, SLC16A1, HERC5, CTSV, EPOR, CCNJL, ELOVL6, PXDC1, KIF14, BPI, ANK1, TMC5, SEC14L2, HEPACAM2, IFIT3, NCEH1, RAB3IL1, RACGAP1, ATP2C2, SMC2, KIF18B, FECH, KRT1, OSBPL6, RAB23, TSPAN5, RIPOR3, FBXO5, RSAD2, KIF18A, AURKB, PIM1, RUMY2, TMCC2, FAXDC2, REXO2, AGRN, MTFR2, TANC1, HBA2, EPB41, ABO, CDKN3, CYP4F3, ART4, KCNJ15, SHISA7, COL3A1, OSBP2, E2F1, NUF2, RANBP10, ARHGEF37, FOXO4, LRRN1, AK1, SDC1, PCLAF, HES6, ABCA13, CA8, SPA17, MANSC1, PPME1, GPLD1, LGR4, ARG1, LRP11, RAD51, ESPN, CCDC15, DCAF12, MND1, PHLPP2, SLC18B1, HBD, SPC24, DEPDC1B, CD24, CCDC34, HMGA2, DCUN1D1, CEACAM8, RUNDC3A, RASD1, CENPW, CEACAM1, FOXM1, TFDP1, SPC25, RNF123, CD59, GTSE1, HBQ1, ORC1, FLCN, IQGAP3, GSPT1, RAB17, CDCA2, CLGN, MLLT3, PIK3R3, KLF1, PDZK1IP1, CENPN, CIT, KIF23, FEN1, FRMD4A, TSPAN7, HMMR, CIP2A, EPN2, MCM10, SLC38A5, MMP9, KAT2B, OAT, LTF, NEIL3, RAP1GAP, CLSPN, TFRC, CXCR1, CHIT1, PIP5K1B, ENDOD1, ITLN1, PRC1, FABP4, PBX1, MYL4, GAS2L3, MIMS2, NUSAP1, ST6GALNAC1, CCNF, EPB42, TRAK2, GYPA, SHD, CHAF1B, CXCR2, PHF13, RAI14, SLFN14, HAGH, MYH10, HMGN5, MRC2, E2F8, COL17A1, MBOAT2, TPX2, SEPTIN8, TNXB, DMTN, CDC6, PCDH1, UGT3A2, STIL, CRB1, ALAD, CCNE1, KNL1, NDC80, RUMY4, NCAPG2, UBE2O, BNIP3L, C1orf226, ACKR1, MFSD2B, IL40, GYPC, IL1R1, PKMYT1, RNF182, POMGNT2, IFIT1, PIMREG, EXO1, ST6GALNAC4, SERPINB10, TMEM86B, SPAG5, KIF26A, RGS6, RHCE, NDFIP2, LCA5, FAM222A, AKR1C1, FGFR1, PPP2R1B, TNS1, TRIM15, MS4A3, IL18RAP, ITGAD, ORC6, CRISP3, SLC4A1, CTSE, S100P, SPTB, ORM1, YPEL4, CKS2, POLR1G, PFKM, DPF3, TMEM98, AURKA, ABHD17C, ZNF367, FAM111B, C1orf116, ANKH, TMOD1, FARP1, HBA1, BCL2L1, TOP2A, VWCE, TENT5C, DSCC1, CCNB2, SACK1D, DNAJA4, CXADR, DPPA4, TICRR, NMU, SNX22, ARHGEF12, ALDH1A1, CCNB1, KLHDC8A, KIF20A, RAB6B, LIN7A, FHDC1, CDCA8, TUBG1, SAPCD2, DNASE1L3, GFUS, RECQL4, MBNL3, HBG2, FUT1, SKA3, BPGM, RFC3, S100A12, OR2W3, PTTG1, APOE, CDCA3, GMNN, PAQR9, DUSP4, PLK1, ABCB10, CENPI, CPOX, RFESD, ITSN1, BRCA1, SLC25A39, CGREF1, TLN2, KIF11, ATP9A, BMP2K, ERMAP, KREMEN1, HBB, TROAP, KNSTRN, RAD54L, ANKLE1, BMX, KIF4B, XPO7, TFF3, USP18, KIF15, NEDD4L, PLVAP, GINS4, ETV5, GMPR, TBCEL, CDC25C, ESPL1, MYBL2, MMP8, FBN1, KAZALD1, CAPRIN2, CDC20, STRIP2, CHAC2, CAMP, CLC, CMAS, ARHGEF39, CENPM, SORBS1, INCENP, GADD45G, GLRX5, MYO10, CDC27, SLC16A10, CDC42BPA, TFR2, C11orf96, GRHL1, RGS9, GYPE, RUMY1, TIMP3, CENPA, HP, IVNS1ABP, FBXO43, FZD5, GINS3, ADD2, SRRD, CTTN, CHI3L1, ESCO2, STRADB, TUBB1, TRIM10, ZFPM1, DTL, TTK, UBAC1, RRM2, DDI2, PKLR, PC, TEDC2, GFI1B, ODAD4, APOL4, RHOV, KIF2C, TRIM58, DHFR, STEAP3, CDCA5, E2F2, SGO2, TNFAIP6, SPTBN2, ANKRD9, FERMT1, OLFM4, ADGRL4, GPR146, ANLN, AMMECR1, HEMGN, ATP7B, MOB1B, WDR62, MARCHF3, PNP, RHD, OIP5, LTBP1, RBM38, AQP3, PODXL, VCF1, PHOSPHO1, RPIA, NCS1, PRRT4, DLL1, E2F7, ECT2, CENPF, TPM1, ACSL6, SLC25A37, SLC41A1, IFI27, CISD2, EPHB4, CEP55, ANXA3, BLVRB, DHRS3, CENPL, SLC14A1, CENPE, SLC16A9, GINS1, DNAJC6, FNBP1L, CEBPE, KIFC1, BBOF1, DMC1, TYMS, TLCD3A, COL6A5, SLC6A9, SMIM5, CDC25A, GNA11, NPRL3, MKI67, HASPIN, BUB1B, CMPK2, PRG2, FAM178B, CHAC1, TGM3, C9orf40, CA1, KIF4A, ARHGAP11A, WRN, PCNA, MFHAS1, SHCBP1, LCN2, SPTA1, PBK, SLC2A4, H2AX, KLC3, OPTN, AK7, UBE2C, UHRF1, KEL, OLR1, TESC

Column: BNEO_NEO-2025-000734-mmc7.xlsx-ST6d_BART_for_GroupA_1603genes-TR; BNEO_NEO-2025-000734-mmc7.xlsx-ST6e_BART_for_GroupB_586genes-TR; BNEO_NEO-2025-000734-mmc7.xlsx-ST6f_BART_for_GroupC_2797genes-TR; BNEO_NEO-2025-000734-mmc9.xlsx-ST8b_BART_down_genes-TR; BNEO_NEO-2025-000734-mmc9.xlsx-ST8c_BART_up_genes-TR
Genes (893): CREBBP, TBL1X, FOSL1, YY1, ELK4, KMT2B, MAFG, BMI1, HOXA6, HIRA, SOX2, OGA, MED12, ERCC6, TTF2, ZFP28, PRDM6, E2F3, CASP8AP2, ZNF331, RBL1, CTCF, MYCN, LHX2, NR4A1, SMC1A, IRF5, L3MBTL2, PRDM14, CDK9, SKI, ZBTB35, TCF7L1, GABPA, AGO1, HOXC9, L3MBTL4, CHAMP1, ZNF792, ZMYM3, ETV6, ZNF202, SATB1, NELFE, EBF3, RAD21, ZNF770, ZNF687, GTF2E2, ICE1, ZNF701, ZFP57, ERCC2, ETV1, PMEL, NME2, THAP11, NFIC, FEZF1, HDAC1, ZNF592, ERG, PBX2, CENPT, SUMO2, ZNF574, ASXL1, CHD2, TASOR, DMC1, ARRB1, HAND2, SIRT1, CBX3, BRD9, ZBTB14, AEBP2, KLF9, SPIB, HOXA4, GTF3C2, RUNX2, BRCA1, MBTD1, STAT4, PAX6, INTS11, ZNF765, ZXDB, ZNF335, ZNF501, SPDEF, ZBTB7B, EGLN2, ZNF436, NR5A2, ZNF121, EPAS1, ZNF217, MAX, ZNF488, BPTF, SUZ12, GRHL1, RUNX1, TERF2, ZBTB11, ZNF346, TET3, TCF21, LMNA, HES1, FEV, MRE11, ATF3, ATOH1, MAFB, NANOG, E2F7, FXR2, SSU72, IKZF2, RPE, NIPBL, ZNF563, ESCO2, FOXK2, ZNF468, CHD4, MTA3, DPF2, PDX1, HCFC1R1, CHD7, MIER1, PITX3, GLIS1, ICE2, KLF13, PHOX2B, GTF2A2, GATA2, MEF2B, PRDM1, ZNF26, NFE2L1, RBL2, ZNF274, ZNF707, RXRA, ZNF837, MEF2D, NR2C2, ZNF93, GLI2, ZNF75A, TCF12, USF2, TFDP1, THAP1, HHEX, RUVBL1, MYH11, NFAT5, GFI1B, MAF, ZMYND8, TCF7, PATZ1, BACH2, KAT7, ZNF24, ZNF600, TBX5, EMX1, SIRT6, ZNF573, BANP, FOXO3, MED1, DLX2, SNAPC1, ATF7IP, ORC2, ORC1, CBFA2T2, ING2, ARNT2, DNMT3B, POU5F1, ZNF75D, KLF15, MXI1, TP73, ZNF318, ETS2, ZMIZ1, ZNF664, PGBD3, ZNF558, KDM4B, LRWD1, CBX2, APOBEC3B, POLR3A, MBD2, ZC3H8, MAFF, FUS, ZNF35, SREBF2, ZNF486, NR2F2, NFYB, SMAD3, NBN, WDHD1, POU3F2, NFYC, LDB1, WWTR1, KDM6A, FOXD2, HMG20A, EZH2, HEXIM1, ZNF528, VDR, MNT, ERCC3, ZNF140, HLTF, SP2, PHF8, MAPK1, SETX, YBX1, ZNF382, ZNF260, ZBTB2, ZNF649, NFATC1, BACC1, GTF3C5, CSNK2A1, NFRKB, ZNF518A, RBBP5, AFF4, TOP1, HDAC6, EWSR1, BRD7, CAMTA2, MEN1, SETDB1, TFAP2A, CLOCK, REL, SON, KDM6B, ZKSCAN5, CDX2, ZFP69B, ZBTB7A, ZNF138, PROX1, INO80, ASH1L, ZNF483, RXRG, RNF2, ZNF169, EGR2, GATA6, SP1, DAXX, E2F5, SMN1, SMARCE1, CBX5, POLR2H, PRDM12, ZNF692, ZBTB1, KLF5, ARID1A, NFKB1, ZNF280A, MTA2, KLF16, ZFP37, ZNF101, ZNF423, TAF7, XRN2, IRAK4, PPARD, JARID2, IRAK1, MCM2, DLX1, GMEB2, BRD1, GATAD2B, TAF1, ZNF141, POLR3D, ZNF793, NONO, RFX2, ZNF549, ZBTB40, NFE2, HDAC2, HBP1, WRNIP1, KDM5B, SRCAP, CTBP2, NFKB2, ZNF695, FOXA2, SREBF1, REPIN1, ATF1, KLF8, AGO2, AHR, H3-3B, CEBPA, GTF2I, ZNF22, HDAC4, ZBTB42, ZNF485, ZFX, EZH1, RYBP, CD74, ZNF384, PKNOX1, ZNF711, OTX2, GLIS2, CDK12, EHMT2, SOX9, HDGF, ZNF282, DDX20, STAT1, PHF2, EGR3, TCF7L2, ZNF287, ZBTB26, WT1, MEF2A, CEBPD, SOX13, ZBED1, ZNF479, CHD8, ZNF350, NELFA, ASCL2, MYF5, TFAP2C, MXD3, ZNF618, ZNF134, WDR5, BARX2, SNAI2, ZNF257, RAD51, TAF3, AUTS2, SMAD1, OGT, EED, CDK2, RARG, MCM3, KLF6, XCL1, HJURP, E2F6, DNMT1, ZSCAN5A, LMNB1, ZNF823, SF1, IRF1, RING1, CD59, PAX5, DEK, ZNF547, SRF, H2AZ1, UBE2I, DIDO1, RUNX1T1, RUNX3, GATAD1, NCOR2, CTNNB1, NFYA, ZFP41, KLF11, TET1, SCRT1, MYNN, MYBL2, GPS2, ZBTB8A, NRF1, SS18, BRD2, PRDM2, NR2F6, JUN, ESR1, ZNF273, ZNF682, TLE3, USP49, PPARG, CDC5L, ZNF48, ZNF362, ZNF675, CDCA2, BATF, FOS, SMARCC1, ZNF445, MAZ, NCOR1, FANCD2, BANF1, PLRG1, ZNF239, PCGF1, TRIM25, ZNF740, SMC3, IRF9, DPF1, CEBPB, ARID5B, ZNF281, ZBTB16, DNMT3A, TBX21, EBF1, SCML2, EOMES, ASCL1, U2AF1, NR0B1, TCF4, ZNF768, SRSF3, NFIA, POLR2A, KLF4, ZBTB6, ZNF366, CSDE1, PML, GRHL3, ZNF585B, SPIN1, SP4, ELK3, GATA1, SMAD4, GRHL2, BACH1, BCAT1, HCFC1, ZBTB48, TBL1XR1, CAVIN1, MAML3, ZNF175, CTCFL, REST, TSC22D4, KMT2A, SGF29, ERF, FOXP2, ZKSCAN1, PTPN11, E2F2, PSIP1, GRIP1, SP3, KDM3B, BATF3, KLF12, ZNF304, ZNF519, CHAT, ZNF610, ZNF586, INTS12, YBX3, PIAS1, TRIM28, HNF4A, HDAC8, ZNF780A, FLI1, PRDM11, ZNF674, CNOT3, SOX10, TEAD4, SOX11, RAC3, ZNF623, ZNF292, STAT3, UBTF, KDM1A, DDX5, ZNF639, RBCK1, KMT2D, KLF17, ZNF490, ZNF182, MCRS1, ZFP64, CDK8, MBD3, CDK7, BTAF1, GLYR1, ZEB2, TGIF2, BAHD1, NCAPG, PCGF2, CBX6, ZNF264, SIX1, BCL6, CREB3, RB1, ZNF84, PRMT5, SP7, ZNF554, GTF2B, GTF2F1, ZIC2, SMAD5, RELB, FOXA1, GMEB1, NSD2, STAG1, SIN3A, ZKSCAN8, HOXB13, CHD1, ZNF354C, ZFP2, IKZF1, MECOM, ETV5, KAT8, ZNF92, HOXA1, ZBTB33, KDM4A, ZNF605, OVOL3, HDAC3, ESRRA, GLI4, HMBOX1, MORC2, ZBTB10, STAT5A, IRF3, DROSHA, ZNF438, ZNF317, ZNF425, SMARCA2, HIF1A, ZNF512, NFE2L2, HINFP, NFATC3, H2AX, TP53, ZNF800, STAT2, ZNF697, NFIL3, MYC, ZNF671, NEUROG2, MEIS1, TEAD2, ZSCAN23, LMO2, TBP, NR1H2, ADNP, ARNT, TERF1, ATF2, EP400, ETS1, MLLT1, CTBP1, KLF1, PARP1, MYOG, RELA, ELL2, ZNF100, KDM3A, ATF4, ZNF44, ZNF589, CREM, LEF1, RARA, SSRP1, BCL11A, JUNB, ZNF394, TRAF7, OSR2, CCNT2, ZNF680, FGFR1, ZNF430, ZNF28, SUPT5H, BCL3, ZNF320, ZNF641, SMARCA5, ZNF778, HIC1, TAL1, BCL11B, ZNF506, XBP1, ZSCAN2, SMAD2, PBX1, ASH2L, PGR, JMJD6, PHIP, ZEB1, POLR2M, ZNF534, KDM5C, ZNF324, LYL1, BRD3, ZNF83, NEUROD1, ZNF644, EHF, ZFAT, ZNF17, ZNF207, ZNF597, KAT5, MEF2C, SIX4, JMJD1C, SIX5, GATA4, JUND, TFAP4, MLLT3, CBX4, FOSL2, KDM2B, ZNF189, ZNF16, ZNF146, SOX4, CREB1, MITF, ZIM3, ELK1, POLR2B, EMSY, DUX4, PPARGC1A, RBP2, RFX5, E2F8, SFPQ, HNF4G, DRAP1, ZNF133, TLX1, PTTG1, FOXP1, SUMO1, HEY1, FOXG1, BHLHE40, CHD5, UHRF2, RCOR1, ZXDC, NKX2-1, ZNF391, ETV4, ZSCAN22, CBX1, MAFK, ZNF585A, RBPJ, ZNF654, ELF2, HSF1, E2F4, MRTFB, SCRT2, CUX1, PHF6, ZSCAN29, ZNF143, TRIM22, TCOF1, SMARCA4, FOXM1, INSM2, NR2F1, HOXA2, HNF1A, TP63, NR1H3, ARID2, FOXJ2, ZNF197, ILK, ARID3A, VEZF1, FOXK1, TSHZ1, RAG2, ETV7, ZSCAN16, BARX1, ZNF786, PRAME, TTF1, ZNF76, LEO1, ZBTB17, PBX3, MBOAT4, ZNF580, NOTCH1, CDK6, NCOA1, FOXO1, DDX21, NCAPH2, ZNF8, ZNF584, ELF3, KLF3, ELF1, STAT5B, INTS3, SND1, ING5, NOTCH3, NR3C1, HLF, HOXA9, KDM1B, NKX3-1, TARDBP, ZNF136, TAT, ID3, IRF4, AR, ZNF440, LMO1, POU2F2, ZNF808, ZNF343, BMAL1, NPAT, SIX2, SMARCC2, DPPA2, EP300, MECP2, GATA3, GREB1, MRTFA, USF1, HNF1B, NKRF, BRD4, ZNF750, ZNF783, EPC1, ZNF429, LARP7, ZNF766, MBD1, CBFB, PYGO2, TET2, PAF1, HMGN1, ZNF248, E2F1, CHRM2, ZNF467, SETD1A, SPI1, ZNF611, HES2, CEBPG, NCAPG2, KLF10, ZNF341, ZSCAN20, SRC, MYOD1, CCND2, MBD4, TRRAP, PRKDC, DCP1A, YAP1, AFF1, EGR1, TRIM24, MYB, ZNF18, PAX3, KDM4C, ZNF441, FXR1, ZNF414, POU2F1, FOXH1, LMTK3, CRY1, KLF7, ZNF284, LIN9, ZNF280D, FOXP3, CENPC, BCLAF1, MCM7, KDM5A, TEAD1, SAP30, COPS2, TDRD3, DEAF1, BRPF3, PRDM10, CREB3L4, ZNF263, RFX1, SP140, ZNF2, BCOR, HMGN3, CBX8, PRMT1, SMARCB1, ZNF71

Column: BNEO_NEO-2025-000734-mmc8.xlsx-ST7b_TR_statistics_GroupA-Unnamed_0
Genes (10): KMT2A, JMJD1C, BCOR, SMC1A, RXRG, BCL6, CTCF, STAG1, SPI1, SRF

Column: BNEO_NEO-2025-000734-mmc8.xlsx-ST7d_TR_statistics_GroupB-Unnamed_0
Genes (10): NFE2L1, CUX1, RAD21, TAL1, SUMO1, KLF16, GATA1, SMARCA4, CTCF, SMC3

Column: BNEO_NEO-2025-000734-mmc8.xlsx-ST7f_TR_statistics_GroupC-Unnamed_0
Genes (10): HDAC1, RBL2, ETS1, SUPT5H, EZH1, MBD2, RBBP5, XRN2, GABPA, H2AZ1
